Source: Rummagene, which extracts columns of genes from supplementary tables. Genes are given as human symbols even where the study used another organism, and not in the table's order.

Genes (24): EGFR ABCB1 HNF4A PTGS2 HSPA5 ACE PPARA TNF HMGCR PARP1 CCND1 GSK3B NR3C1 CASP3 BCL2 APP MTOR MMP9 AKT1 TP53 ESR1 ABCG2 XDH PPARG
Column: Table_1.docx-0-Targets

Paper: PMC12872837
